Paper: PMC9817988
Source: Rummagene, which extracts columns of genes from supplementary tables. Genes are given as human symbols even where the study used another organism, and not in the table's order.

Column: cancers-15-00018.nxml--Unnamed_1
Caption: rates as well as providing useful information on substrate availabilities. Common to all subtypes (**Table 4**)  Evolutionary selection in genes associated with cell membraneMutationDNAH11DNAH9DNAH8DNAH3DNAH7DNAH5C1orf174 ERICH3CACNA2D1CACNA1CKCNK2KCNA5KCNK10KCNT2KCNK13KCTD8HCN1SCN3ASCN2ANALCNASIC2GRIN2AGRIN2BGRIN3AMAGEC1MAGEC3MAGEC2MAGEB4MAGEB18FAM75D1 (SPATA31)FAM75A6 (SPATA31A6)FAM75A5 (SPATA31A5)C15orf2 (NPAP1)CXorf59 (CFAP47)SLC8A1SLC10A2SLC12A1SLC17A3SLC17A6SLC35F1SLC39A12SLC44A5TMEM196TMEM132ABCB5ABCB1ABCA13
Genes (7): COL23A1, KRAS, COL7A1, TENM1, TNR, COL6A2, TENM2
